Paper: PMC12722599
Gene lists read by software from the paper's tables and supplementary files (Rummagene). Names were converted to human gene symbols, whatever the organism studied; row order is not kept.

Column: JCMM-29-e70968-s001.xlsx-Supplementary_table_4-Unnamed_1
Genes (377): COX7C, LONP1, HMBS, RPLP0, OSBPL9, SYMPK, TKT, MCMBP, GTPBP4, RPS19, FOXM1, MBTPS2, MCM5, ACD, NDUFAF6, SLC25A19, RPUSD4, PITRM1, PCGF6, YARS2, LDLR, RPS25, COQ7, MRPL12, CDK1, C1QBP, ATP7A, UBE2D1, MRPL30, OXA1L, SOD1, MRPS25, TYR, CAPRIN1, ZNF365, UQCR10, DNTTIP2, ELOB, GFM1, QRSL1, MRPS5, DTYMK, SURF6, FAU, RCC1L, COX11, PDHX, TMEM191B, MARCHF5, TSC22D2, SLC25A51, AOC3, MTIF3, PRKDC, PHF5A, XRN1, H3C1, MRPS33, PDHB, COA6, MAD2L2, STK11, DPH1, TADA2A, ULK1, GLS, MRPL13, MRPS18A, TANK, NDUFA11, NOP2, AFG2A, GBF1, COPB2, NDUFA8, MECR, TUBGCP4, COX15, MBTPS1, SLC25A39, CCDC137, INTS15, RPAIN, MRPS14, DBH, GSS, MRPL16, CIAO2A, CHTOP, TRIM32, MTERF1, MRPL55, SLC25A32, HSPD1, FARS2, PCBP2, CCDC28B, AHR, ZFAT, NAPA, MCUR1, MAU2, H2AC6, MRM2, GATB, TOP1MT, UQCRC1, PDE12, VEGFA, TIMM9, U2SURP, KAT8, NUP133, CLUH, PRC1, TPK1, SARS2, RUVBL2, NUBPL, EIF4G1, LIPT2, FZD8, PARS2, KLF5, PPIE, NDUFB10, REXO2, UBE2D2, CYC1, IFT81, MRPS11, MRPL34, PET117, COX4I1, CERS2, GADD45GIP1, GPX4, COX7B, BUD31, DLST, RPUSD3, GCSH, SPDYE1, CDC27, ABCE1, SNAPIN, COPS5, MRPL41, MRPS21, MFF, NDUFA9, VARS2, SLFN11, TUT1, NRF1, MRPL17, TWNK, HEMK2, POLR2B, LARS2, PTCD3, TRRAP, EGLN1, RPL10A, SCO1, HSD17B10, DLAT, CLPX, NFYC, MRPS23, MDH2, LIAS, AASDHPPT, TRAPPC11, MAP2K1, HNRNPA2B1, MAN2C1, SLC25A26, DBR1, ATP5PD, EXOC3, MRPL44, DDX20, MPC1, IMP4, SCAP, CD274, VPS45, ZBTB11, CENPW, DYNLRB1, AFG3L2, COX18, MRPL36, PDHA1, CMPK1, UTP25, PET100, IDH3A, RPL7A, MTF1, RPL27, MTO1, RPL28, SOX2, GNL3, MRPS7, MRPL21, DLD, MRPS18B, USE1, NFE2L2, YAE1, SHMT2, BRCA1, NDUFS1, NARS2, MRPS30, EIF3I, CERT1, MRPS16, RAD9A, TFAM, SDHAF2, CLPP, FPGS, DNM1L, PSMD6, MRPL40, TEFM, TRAIP, PSMA6, ULK2, INTS6, ATL2, CHCHD1, HAUS5, TEDC1, NDUFS2, COX6B1, GCLM, TAF4, PSMB5, SGF29, PGP, NDUFB9, NDUFB5, DBT, GATC, NLRP3, COX14, EPC2, MRPL15, SLC31A2, UQCC2, SAMM50, DYNC1LI2, ALAS1, POLR2K, SLC16A1, SSBP1, UQCC1, LIPT1, MFN2, IDH2, ATPAF2, API5, ENTPD3, C6orf136, NSF, COQ2, WDR12, DOT1L, MAP2K2, MTG1, MTBP, CDC16, MRPS2, COPZ1, GTF2B, KIDINS220, COA5, COX17, NDUFS3, HARS2, RB1, NDUFS6, CPAP, DNAJC11, UBE2D4, TAF6L, MRPS12, UBE2I, CS, ARMH3, BRPF1, DARS1, MRPL14, ZNF341, MRPL57, MRPS18C, SUPT16H, CCS, RRN3, NDUFB7, ZKSCAN5, ATOX1, CEPT1, FDX1, GCLC, WARS2, RPAP1, HCCS, PFKP, CSTF3, FAM111A, UQCRC2, CP, RMND1, CDKN2A, NDUFA6, UBE2D3, MRPL53, NDUFB11, GTPBP6, MRPL51, SLC25A3, SLC7A5, UBA2, CNN1, RPL3, MRPS9, CIAO1, LOXL2, KMT2A, ACTR10, MRPL2, NDUFB6, SLC31A1, STARD7, DHX15, UBAP2L, MRRF, PDK1, ANKRD49, SRP54, CIT, NDUFB4, POT1, ATIC, HNRNPU, ATP7B, PDZD4, RPS27A, PPA2, FASTKD5, MARS2, RPL19, METTL17, CHMP4B, PTPMT1, EARS2, YEATS2, MRPL52, NDUFA1, MRPS22, PURG, TARS2, PRDM10, PMVK, POLG, MCAT, GGPS1, CYCS, RSL1D1, NDUFV1, ARHGEF39

Column: JCMM-29-e70968-s001.xlsx-Supplementary_table_5-Unnamed_1
Genes (67): SLC31A1, CIT, CDKN2A, NOP2, COX7B, MARS2, VARS2, PSMA6, EGLN1, ZNF365, BRCA1, SLC25A32, MRPL51, PRC1, DYNLRB1, CENPW, NDUFA11, COX6B1, GCSH, NDUFB5, MCM5, CHCHD1, CDK1, GSS, SLC31A2, CNN1, SLC7A5, CP, ENTPD3, SARS2, CD274, MRPS12, IDH2, MTG1, AOC3, PET100, CCDC137, KLF5, MTBP, DTYMK, MRPL17, FOXM1, SHMT2, PURG, NDUFA1, MRPL13, PTPMT1, COA6, HCCS, GCLM, PMVK, TRAIP, MRPL14, SLC25A39, MRPL2, PDZD4, NDUFS6, DPH1, MRPL53, HSD17B10, SOX2, CYCS, MRPL15, MAN2C1, NDUFB11, LIPT2, PET117
